Source: Rummagene, which extracts columns of genes from supplementary tables. Genes are given as human symbols even where the study used another organism, and not in the table's order.

Genes (5): SIRT7, SIRT1, SIRT3, SIRT2, SIRT6
Column: v1.xml-Table_1-Sirtuin

Paper: PMC5942182
